Source: Rummagene, which extracts columns of genes from supplementary tables. Genes are given as human symbols even where the study used another organism, and not in the table's order.

Genes (1219): A2M ABL1 ABL2 ACAN ACE2 ACP1 ACP5 ACVR1B ACVRL1 ACY1 ADAM12 ADAM9 ADAMTS1 ADAMTS13 ADAMTS15 ADAMTS4 ADAMTS5 ADCYAP1 ADGRE2 ADGRG5 ADIPOQ ADM ADSL AFM AFP AGER AGR2 AGRP AGT AHSG AIF1 AIMP1 AIP AK1 AKR1A1 AKR7A2 AKT2 ALB ALCAM ALDOA AMH AMIGO2 AMN ANG ANGPT1 ANGPT2 ANGPT4 ANGPTL3 ANGPTL4 ANK2 ANP32B ANXA1 ANXA2 ANXA5 ANXA6 APCS APOA1 APOB APOD APOE APOL1 APOM APP AREG ARG1 ARID3A ARPP19 ARSA ARSB ARTN ASAH2 ASGR1 ATP5F1B ATP5PO AURKA AURKB AZU1 B2M BAD BCAM BCAN BCAR3 BCL2 BCL2A1 BCL2L1 BCL2L2 BCL6 BDNF BGLAP BGN BID BIRC3 BIRC5 BIRC7 BMP1 BMP10 BMP6 BMP7 BMPER BMPR1A BMPR2 BMX BOC BPI BRF1 BSG BST1 BTC BTK C1QBP C1R C2 C3 C5 C6 C7 C9 CA1 CA10 CA13 CA2 CA3 CA4 CA6 CA7 CA9 CADM1 CADM3 CALR CAMK1 CAMK1D CAMK2A CAMK2B CAMK2D CAMKK1 CAPG CASP10 CASP2 CASP3 CAST CAT CBX5 CCDC80 CCL1 CCL11 CCL13 CCL14 CCL15 CCL16 CCL17 CCL18 CCL19 CCL2 CCL20 CCL21 CCL22 CCL23 CCL24 CCL25 CCL26 CCL27 CCL28 CCL3 CCL3L1 CCL4L1 CCL5 CCL7 CCL8 CCN2 CCN4 CCN6 CCNB1 CD109 CD163 CD177 CD200 CD200R1 CD207 CD209 CD22 CD226 CD244 CD27 CD274 CD300C CD33 CD36 CD38 CD4 CD40LG CD47 CD48 CD55 CD59 CD5L CD63 CD70 CD80 CD83 CD84 CD86 CD93 CDC37 CDC42BPB CDH1 CDH12 CDH15 CDH2 CDH3 CDH5 CDH6 CDKN1B CDNF CDON CEBPB CFB CFC1 CFD CFH CFHR5 CFI CFL1 CFP CHEK1 CHEK2 CHGA CHI3L1 CHIT1 CHKB CHL1 CHRDL1 CHST15 CHST2 CHST6 CKAP2 CKB CKM CLC CLEC11A CLEC1B CLEC4M CLEC7A CLIC1 CLU CMA1 CMPK1 CNDP1 CNDP2 CNTF CNTFR CNTN1 CNTN2 CNTN4 CNTN5 COL18A1 COL23A1 COL8A1 COLEC11 COLEC12 COMMD7 COTL1 CPB2 CPE CPNE1 CRELD1 CRIPTO CRISP3 CRK CRLF2 CRP CRTAM CRYZL1 CSF1 CSF1R CSF2 CSF3 CSF3R CSK CSNK2A1 CSRP3 CST1 CST2 CST3 CST4 CST5 CST6 CST7 CTF1 CTLA4 CTSA CTSB CTSC CTSD CTSE CTSF CTSG CTSH CTSS CTSV CTSZ CX3CL1 CXCL1 CXCL10 CXCL11 CXCL12 CXCL13 CXCL16 CXCL5 CXCL6 CXCL8 CXCL9 CYCS CYP3A4 DAPK2 DBNL DCN DCTN2 DCTPP1 DDC DDR1 DDR2 DDX19B DHH DIABLO DKK1 DKK3 DKK4 DKKL1 DLL1 DLL4 DNAJB1 DNAJC19 DPP7 DPT DSC2 DSC3 DSCAM DSG1 DUSP3 DYNLL1 DYNLRB1 DYRK3 ECE1 ECM1 EDA EDA2R EDAR EEF1B2 EFEMP1 EFNA2 EFNA3 EFNA4 EFNA5 EFNB1 EFNB2 EFNB3 EGF EGFR EHMT2 EIF4A3 EIF4EBP2 EIF4G2 EIF4H EIF5 EIF5A ELANE ENG ENO1 ENO2 ENPP7 ENTPD1 ENTPD3 ENTPD5 EPB41 EPHA1 EPHA10 EPHA2 EPHA3 EPHA5 EPHB2 EPHB4 EPHB6 EPO EPOR EPS15L1 ERAP1 ERBB2 ERBB3 ERBB4 EREG ERP29 ESAM ESD ESM1 ESR1 ETHE1 F10 F11 F2 F3 F5 F7 F9 FABP1 FABP3 FABP5 FAM107A FAM107B FAM3B FAM3D FAP FAS FASLG FCAR FCER2 FCGR1A FCGR2A FCGR2B FCGR3B FCN1 FCN2 FCN3 FCRL3 FER FETUB FGF1 FGF10 FGF12 FGF16 FGF17 FGF18 FGF19 FGF2 FGF20 FGF23 FGF4 FGF5 FGF6 FGF7 FGF8 FGF9 FGFR1 FGFR2 FGFR3 FGFR4 FGG FGR FLRT1 FLRT2 FLRT3 FLT3 FLT3LG FLT4 FN1 FOLH1 FRZB FST FSTL1 FSTL3 FTCD FUT3 FUT5 FYN GAPDH GAS1 GCG GCKR GDF11 GDF15 GDF2 GDF5 GDF9 GDI2 GDNF GFAP GFRA1 GFRA2 GFRA3 GH1 GHR GHRL GNLY GNS GOT1 GP1BA GP6 GPC2 GPC3 GPC5 GPC6 GPD1 GPI GPNMB GPT GRAP2 GRB2 GREM1 GRK2 GRN GRP GSN GSTA3 GSTP1 GZMA GZMB GZMH H1-2 H2AC25 H2AZ1 H2BC21 H3C1 HAAO HAMP HAPLN1 HAT1 HAVCR2 HBEGF HCK HDAC8 HDGFL2 HEMK2 HGF HGFAC HHLA2 HIBADH HIF1A HINT1 HIPK3 HJV HK1 HK2 HMGB1 HMGCR HMGN1 HMOX2 HNRNPA2B1 HNRNPAB HNRNPK HP HPGD HPX HRG HS6ST1 HSD17B1 HSD17B10 HSP90AB1 HSPA1A HSPA8 HSPB1 HSPD1 HTRA2 IBSP ICAM1 ICAM2 ICAM3 ICAM5 ICOS ICOSLG IDE IDS IDUA IFNA10 IFNA2 IFNA7 IFNAR1 IFNB1 IFNG IFNGR1 IFNGR2 IFNL1 IFNL2 IGF1 IGF1R IGF2R IGFBP1 IGFBP2 IGFBP3 IGFBP4 IGFBP5 IGFBP6 IGFBP7 IL10 IL10RA IL10RB IL11 IL12RB1 IL12RB2 IL13 IL13RA1 IL15RA IL16 IL17A IL17B IL17D IL17F IL17RA IL17RB IL17RC IL17RD IL18BP IL18R1 IL18RAP IL19 IL1A IL1B IL1R1 IL1R2 IL1RAP IL1RAPL2 IL1RN IL2 IL20 IL20RA IL22 IL22RA1 IL22RA2 IL23R IL24 IL25 IL27RA IL2RA IL2RG IL3 IL33R IL34 IL36A IL36B IL36R IL37 IL3RA IL4 IL4R IL5 IL5RA IL6 IL6R IL6ST IL7 IL7R IL9 IMPDH1 IMPDH2 ING1 INHBA INS INSR IRF1 ISG15 ISLR2 ITIH4 JAG1 JAG2 JAK2 JAM2 JAM3 JAML JUN KAT6A KDR KEAP1 KIF23 KIR2DL4 KIR3DL2 KIR3DS1 KIRREL3 KIT KLK11 KLK12 KLK13 KLK14 KLK3 KLK4 KLK5 KLK6 KLK7 KLK8 KLKB1 KLRF1 KLRK1 KNG1 KPNA2 KPNB1 KRAS KREMEN2 KRT18 KYNU L1CAM LAG3 LAYN LBP LCK LCMT1 LCN2 LCORL LDHB LDLR LEP LEPR LGALS2 LGALS3 LGALS3BP LGALS4 LGALS7 LGALS8 LGALS9 LGMN LIFR LILRB1 LILRB2 LIN7B LMAN2 LMNB1 LPO LRIG3 LRP1 LRP1B LRP8 LRPAP1 LRRK2 LRRTM1 LRRTM3 LSAMP LTA LTA4H LTBP4 LTBR LTF LUM LY86 LY9 LYN LYPD3 LYVE1 LYZ MAP2K1 MAP2K2 MAP2K3 MAP2K4 MAPK1 MAPK11 MAPK12 MAPK13 MAPK14 MAPK3 MAPK8 MAPK9 MAPKAPK2 MAPKAPK3 MAPKAPK5 MAPT MASP1 MATK MATN2 MATN3 MB MBD4 MBL2 MCL1 MDH1 MDK MDM2 MED1 MEPE MET METAP1 METAP2 MFGE8 MFRP MIA MICA MICB MIF MMEL1 MMP1 MMP10 MMP12 MMP13 MMP14 MMP16 MMP17 MMP2 MMP3 MMP7 MMP8 MMP9 MPL MPO MRC1 MRC2 MSLN MSN MSR1 MST1 MST1R MSTN MUC1 MYBPC1 MYC NAAA NACA NAGK NAMPT NANOG NAPA NBL1 NCAM1 NCK1 NCR1 NCR2 NCR3 NEGR1 NGF NID1 NID2 NLGN4X NME1 NME2 NMT1 NOG NOTCH1 NOTCH2 NOTCH3 NPPA NPPB NR1D1 NR3C1 NRCAM NRG1 NRG4 NRP1 NRXN1 NRXN3 NSFL1C NTF3 NTF4 NTN1 NTN4 NTRK1 NTRK2 NTRK3 NUDCD3 NXPH1 OAS1 OCIAD1 OLFM4 OLR1 OMD OPCML OSM P4HB PA2G4 PAFAH1B2 PAK3 PAK5 PAK6 PAPPA PARK7 PCNA PCSK7 PCSK9 PDCD1LG2 PDE11A PDE1A PDE2A PDE3A PDE4D PDE5A PDE7A PDE9A PDGFA PDGFB PDGFC PDGFRA PDGFRB PDIA3 PDK1 PDPK1 PDXK PDXP PEBP1 PECAM1 PES1 PEX5 PF4 PFDN5 PGAM1 PGD PGF PGK1 PGLYRP1 PGM1 PI3 PIANP PIAS4 PIGR PIK3CG PIM1 PKM PLA2G10 PLA2G1B PLA2G2A PLA2G2E PLA2G5 PLA2G7 PLAT PLAU PLAUR PLCG1 PLG PLK1 PLXNB2 PLXNC1 POMC PON1 POR POSTN PPA1 PPBP PPIA PPIB PPID PPIE PPIF PPP3R1 PPY PRDX1 PRDX5 PRDX6 PRKACA PRKCA PRKCB PRKCD PRKCG PRKCI PRKCQ PRKCZ PRL PRLR PROC PROK1 PROS1 PRSS1 PRSS2 PRSS22 PRSS27 PRSS3 PRTN3 PSMA1 PSMA2 PSMA6 PSMD7 PSME1 PSME3 PSPN PTEN PTGS2 PTH PTHLH PTK2 PTK6 PTN PTPN1 PTPN11 PTPN2 PTPN6 PYY RAC1 RAC3 RAD51 RAN RARRES2 RASA1 RB1 RBM39 RBP4 REG1A REG4 RELT REN RET RETN RGMA RGMB RNASEH1 RNF43 ROBO2 ROBO3 ROR1 RPS27A RPS3 RPS3A RPS6KA3 RPS6KA5 RPS7 RPSA RSPO2 RSPO3 RSPO4 RTN4R RXFP1 S100A12 S100A4 S100A6 S100A7 S100A9 SAA1 SBDS SCARB2 SCARF1 SCARF2 SCGB2A1 SCT SECTM1 SELE SELL SELP SEMA3A SEMA3E SEMA5A SEMA6A SEMA6B SERPINA1 SERPINA10 SERPINA3 SERPINA4 SERPINA5 SERPINA6 SERPINA7 SERPINC1 SERPIND1 SERPINE1 SERPINE2 SERPINF1 SERPINF2 SERPING1 SET SEZ6L2 SFN SFRP1 SFTPD SGTA SH2D1A SHBG SHC1 SHH SIGLEC1 SIGLEC14 SIGLEC6 SIGLEC7 SIGLEC9 SIRPA SIRT2 SKP1 SLAMF6 SLAMF7 SLC25A18 SLITRK1 SLITRK5 SLPI SMAD2 SMAD3 SMOC1 SMPDL3A SNAP25 SNCA SNRPF SNX4 SOD1 SOD2 SOD3 SORCS2 SOST SPARC SPARCL1 SPHK1 SPHK2 SPINT1 SPINT2 SPOCK1 SPOCK2 SPON1 SPP1 SPTAN1 SRC SSRP1 SST STAB2 STAT1 STAT3 STAT6 STC1 STIP1 STK16 STK17B STUB1 STX1A SUMO3 SYNCRIP TACSTD2 TAGLN2 TBK1 TBP TEC TEK TF TFF1 TFF2 TFF3 TFPI TG TGFB1 TGFB2 TGFB3 TGFBI TGFBR2 TGFBR3 TGM3 THBS1 THBS2 THBS4 THPO TIE1 TIMP1 TIMP2 TIMP3 TK1 TKT TLR2 TLR4 TMPRSS15 TNC TNF TNFAIP6 TNFRSF10A TNFRSF10B TNFRSF10D TNFRSF11A TNFRSF11B TNFRSF12A TNFRSF13B TNFRSF13C TNFRSF14 TNFRSF17 TNFRSF18 TNFRSF19 TNFRSF1A TNFRSF1B TNFRSF21 TNFRSF4 TNFRSF6B TNFRSF8 TNFRSF9 TNFSF11 TNFSF12 TNFSF13B TNFSF14 TNFSF15 TNFSF18 TNFSF4 TNFSF8 TNFSF9 TNNI2 TNNI3 TNNT2 TOP1 TP53 TPI1 TPM1 TPM2 TPM4 TPO TPSB2 TPSG1 TPT1 TSLP TXNDC12 TYK2 TYMS TYRO3 UBB UBC UBE2G2 UBE2I UBE2L3 UBE2N UCHL1 UFC1 UFM1 ULBP1 ULBP2 ULBP3 UNC5C UNC5D USP25 VAV1 VCAM1 VEGFA VEGFC VEGFD VIP VSIR VTA1 VTN VWF WFIKKN1 WFIKKN2 WIF1 WNK3 WNT7A XCL1 XPNPEP1 XRCC6 YES1 YWHAB YWHAE YWHAQ YWHAZ ZAP70 ZNRF3
Column: NIHMS1711548-supplement-supTables1to35.xlsx-TableS2-Unnamed_4
Caption: aptamer-based platform17 in CSF (n=971), plasma (n=636), and brain (n=458) samples (Extended Data Fig.1, **Table S1**)

Genes (76): ABO ADGRE2 APOE BAG6 BCAM BSN C2 CAPG CAST CCDC154 CCL16 CCR3 CDNF CFB CFHR5 CHI3L1 CHIT1 CLEC1A CTSS DPT EHMT2 ERAP1 F5 FAM3B FAS FBXL5 FCGR2A FGFRL1 GP6 GPC5 GPNMB GSTP1 HLA-DQA1 HOATZ HSPA14 IGF2R IL18R1 IL1R2 IL1RAP IL33R IL34 IL9 IP6K1 LGALS8 LGALS9 LILRB1 LRRK2 LSM2 LST1 LTF LYZ MICB NAAA NECTIN2 NID1 OLR1 PCOLCE2 PCSK9 PDGFRB PLA2G7 POC1B RANBP3 RPRD2 RUVBL2 SART1 SELL SEMA3E SH3YL1 SIGLEC9 SLAMF7 SLC22A1 SLC25A27 TNC TNXB WHR1 ZNF333
Column: NIHMS1711548-supplement-supTables1to35.xlsx-TableS12-Unnamed_4
Caption: aptamer-based platform17 in CSF (n=971), plasma (n=636), and brain (n=458) samples (Extended Data Fig.1, **Table S1**)

Genes (40): ABO ADAMTS13 AKNAD1 APOC4 APOE ASPM BST1 CFHR5 CHI3L1 CHIT1 CST5 DSCAM DUSP10 ENTPD5 ERAP1 F5 FAM3B FGFRL1 GP6 HRG IGF2R IL17RA IL33R IP6K1 KNG1 LTF LYZ MICA NAAA NECTIN2 PCOLCE2 PDGFRB PMFBP1 PROZ RNF123 RUVBL2 SEMA3E SIGLEC6 SPATS2 ZFYVE1
Column: NIHMS1711548-supplement-supTables1to35.xlsx-TableS13-Unnamed_4
Caption: aptamer-based platform17 in CSF (n=971), plasma (n=636), and brain (n=458) samples (Extended Data Fig.1, **Table S1**)

Genes (45): ADAMTS13 ARSA C4B CAPG CD274 CD59 CDON CHIT1 COLEC11 CPNE1 CRIPTO CTSB CTSH CTSS DPP7 EGFR ERAP1 F7 FAS FOLH1 GNLY GPNMB GSTP1 HP ICOSLG IGFBP7 IL12RB1 IL18R1 IL33R LAYN LEPR LRP8 LRPAP1 LYZ MICB NAAA NAGK PDCD1LG2 PLA2G7 SELL SIGLEC14 SPARCL1 TNFAIP6 TPSB2 VTN
Column: NIHMS1711548-supplement-supTables1to35.xlsx-TableS18-Table_S18_Results_of_all_possible_colocalization_result_for_pQTL_and_cortex_eQTL_from_GTEx
Caption: aptamer-based platform17 in CSF (n=971), plasma (n=636), and brain (n=458) samples (Extended Data Fig.1, **Table S1**)

Genes (58): ACP5 ADGRE2 ARSA BST1 C4B CA4 CAPG CD33 CHI3L1 CHIT1 CPNE1 CST7 CTSB CTSH CTSS CXCL1 DPP7 ENTPD5 ERAP1 ESM1 FAM3B FAM3D FAS FCGR2B GNLY GPNMB GSTP1 HP ICOSLG IDUA IL17RA IL18R1 IL6R KYNU LEPR LGALS8 LGALS9 LYZ MICB MMEL1 MMP8 NAAA NAGK PCSK7 PI3 PLA2G7 POR PPIF SELL SERPING1 SIGLEC14 SPOCK2 SPP1 THBS2 THBS4 TNFAIP6 TNFSF15 TNFSF8
Column: NIHMS1711548-supplement-supTables1to35.xlsx-TableS19-Table_S19_Results_of_all_possible_colocalization_result_for_pQTL_and_whole_blood_eQTL_from_GTEx
Caption: aptamer-based platform17 in CSF (n=971), plasma (n=636), and brain (n=458) samples (Extended Data Fig.1, **Table S1**)

Genes (18): ACP1 AKR1A1 ARSA C4A CHI3L1 CPNE1 ERAP1 FAS FCGR2A GPNMB GSTP1 IDUA IGFBP7 IL33R NAAA PGM1 SELL SIGLEC14
Column: NIHMS1711548-supplement-supTables1to35.xlsx-TableS20-Table_S20_Results_of_all_possible_colocalization_result_for_plasma_pQTL_and_meta-analyzed_blood_eQTL_from_eQTLgen
Caption: aptamer-based platform17 in CSF (n=971), plasma (n=636), and brain (n=458) samples (Extended Data Fig.1, **Table S1**)

Genes (8): ACP1 CHI3L1 CTSB FOLH1 IDUA LGALS9 NAAA RARRES2
Column: NIHMS1711548-supplement-supTables1to35.xlsx-TableS21-Table_S21_Results_of_all_possible_colocalization_result_for_pQTL_and_cortex_sQTL_from_GTEx
Caption: aptamer-based platform17 in CSF (n=971), plasma (n=636), and brain (n=458) samples (Extended Data Fig.1, **Table S1**)

Genes (6): CCN6 CHI3L1 FOLH1 IDUA NAAA RARRES2
Column: NIHMS1711548-supplement-supTables1to35.xlsx-TableS21-Unnamed_3
Caption: aptamer-based platform17 in CSF (n=971), plasma (n=636), and brain (n=458) samples (Extended Data Fig.1, **Table S1**)

Genes (26): ACP1 ADGRE2 BST1 CD33 CHI3L1 CHIT1 CLEC7A CST7 CTSB DPP7 ERAP1 FCGR2A GNLY HP IDUA IGF2R IL6R LGALS3 LGALS8 LGALS9 MICB NAAA NAGK POR SPINT2 SPOCK2
Column: NIHMS1711548-supplement-supTables1to35.xlsx-TableS22-Table_S22_Results_of_all_possible_colocalization_result_for_pQTL_and_whole_blood_sQTL_from_GTEx
Caption: aptamer-based platform17 in CSF (n=971), plasma (n=636), and brain (n=458) samples (Extended Data Fig.1, **Table S1**)

Genes (5): CHI3L1 FAS GPNMB GSTP1 LRP8
Column: NIHMS1711548-supplement-supTables1to35.xlsx-TableS23-Table_S23_Results_of_all_possible_colocalization_result_for_pQTL_and_brain_methylation-QTL_from_ROSMAP
Caption: aptamer-based platform17 in CSF (n=971), plasma (n=636), and brain (n=458) samples (Extended Data Fig.1, **Table S1**)

Genes (5): ASAH2 LGALS3 MMEL1 SERPIND1 ULBP3
Column: NIHMS1711548-supplement-supTables1to35.xlsx-TableS24-Table_S24_Results_of_all_possible_colocalization_result_for_pQTL_and_brain_histone-QTL_from_ROSMAP
Caption: aptamer-based platform17 in CSF (n=971), plasma (n=636), and brain (n=458) samples (Extended Data Fig.1, **Table S1**)

Genes (20): ACP1 AKR1A1 APOE ARSA CHI3L1 CNTN2 CPNE1 ERAP1 FAS FCGR2A GPNMB GSTP1 IDUA IGFBP7 IL18R1 NAAA OAS1 PGM1 SAA1 SELL
Column: NIHMS1711548-supplement-supTables1to35.xlsx-TableS35-Table_S35_Results_of_all_possible_colocalization_result_for_brain_pQTL_and_cell-type_specific_QTL_pseudobulk_from_ROSMAP_snRNAseq
Caption: aptamer-based platform17 in CSF (n=971), plasma (n=636), and brain (n=458) samples (Extended Data Fig.1, **Table S1**)

Genes (11): CCN6 CHI3L1 CNTN2 CPNE1 ERAP1 GPNMB IDUA IGFBP7 NAAA OAS1 PGM1
Column: NIHMS1711548-supplement-supTables1to35.xlsx-TableS35-Unnamed_3
Caption: aptamer-based platform17 in CSF (n=971), plasma (n=636), and brain (n=458) samples (Extended Data Fig.1, **Table S1**)

Paper: PMC8521603
